Gene lists read by software from the paper's tables and supplementary files (Rummagene). Names were converted to human gene symbols, whatever the organism studied; row order is not kept.

Genes (12): CACNA1D, FOXA2, HADH, HK1, HNF1A, HNF4A, KCNJ11, PGM1, PMM1, PMM2, SLC16A1, UCP2
Column: mmc2.xlsx-Hoja1-Table_S2_Genetic_variants_related_to_non-insulinoma_pancreatogenous_hypoglycemia_syndrome_38

Paper: PMC11530693
